Paper: PMC10840401
Source: Rummagene, which extracts columns of genes from supplementary tables. Genes are given as human symbols even where the study used another organism, and not in the table's order.

Column: main.nxml-Table_1-SLC_family
Genes (9): SLC16A11 SLC16A13 SLC25A1 SLC2A4 SLC5A10 SLC5A2 SLC5A9 UCP2 UCP3

Column: main.nxml-Table_1-Substrate_category
Genes (9): CIC SLC16A11 SLC16A13 SLC2A4 SLC5A10 SLC5A2 SLC5A9 UCP2 UCP3
